Source: Rummagene, which extracts columns of genes from supplementary tables. Genes are given as human symbols even where the study used another organism, and not in the table's order.

Genes (48): ACVRL1 AGGF1 AMOT ANG ANGPTL3 ANGPTL4 ATP5IF1 BTG1 C1GALT1 CANX CDH13 CHRNA7 COL4A2 COL4A3 CXCL8 EGF EMCN EPGN ERAP1 FOXO4 HTATIP2 IL17F IL18 MYH9 NF1 NOTCH4 NPPB NPR1 NUCLEOLIN PF4 PLG PML PROK2 RHOB RNH1 ROBO4 RUNX1 SCG2 SERPINF1 SHH SPHK1 SPINK5 STAB1 TGFB2 THY1 TNFSF12 TNNI3 VEGFA
Column: Table_1.xlsx-Supplementary_Table_S2-ANGIOGENESIS
Caption: to design the real-time PCR primers, and primer sequences for amplification are shown in **Supplementary Table S1**  Click here for additional data file

Genes (762): AASDHPPT ABCC1 ABCE1 ACSL4 ACTL6A ADA ADGRG1 ADK ADNP AGK AHCY AIRIM AJUBA AMZ2 ANAPC10 ANKRD16 ANKRD46 ANLN ANO6 AP3M2 APCDD1 APEX1 ARID3A ARID5B ARL6IP6 ASAP1 ASB9 ASCL2 ATAD2 ATP11A ATP6V1C2 AUNIP AURKA AXIN2 AZGP1 AZIN1 BBS10 BBX BCL11B BICD1 BLACAT1 BMAL2 BMP4 BOD1 BORA BRD3OS BRD7 BRIP1 BRIX1 BRWD3 BUB1 BYSL BZW2 C2 C5orf34 C8orf33 CAD CADPS CBFB CBX2 CBX3 CBX4 CCDC138 CCDC34 CCDC59 CCDC77 CCDC85B CCDC86 CCNB1IP1 CCNJ CCSAP CCT6A CD44 CD46 CDADC1 CDC25B CDCA7 CDH3 CDK1 CDK4 CDKN3 CEMIP CENPF CENPH CENPI CENPN CEP41 CEP72 CEP76 CEP83 CETN2 CFAP263 CFAP68 CFAP97 CFB CGREF1 CHD6 CHEK1 CHEK2 CHI3L1 CHML CIBAR1 CKAP2 CKMT2 CKS1B CKS2 CLDN1 CLDN2 CLNS1A CMSS1 CMTM8 COA1 COL11A1 COL9A3 CPAP CPNE1 CPOX CPSF3 CSE1L CSPP1 CSTF1 CTHRC1 CTPS2 CTSH CTTNBP2 CXCL1 CXCL10 CXCL3 CXCL8 CXXC5 CYP2S1 CYP4X1 DACH1 DARS1 DBF4 DBR1 DCAF13 DCBLD1 DCUN1D5 DDIAS DDIT4 DDX10 DDX18 DDX21 DEPTOR DGAT2 DHX33 DLGAP5 DNAAF11 DNAJC2 DNMT3B DPEP1 DPH6 DPY19L4 DPY30 DSCC1 DSN1 DTL DUS4L DUSP14 E2F3 E2F5 E2F6 E2F7 EBPL ECE2 ECT2 EDAR EEF1AKMT1 EEF1E1 EFCAB11 EFCAB7 EGFL6 EHMT2 EIF1AX EIF2A EIF2S2 EIF4B ELMO2 ELOVL5 ENC1 ENOX2 EPHX4 EPOP EPSTI1 ERCC6L ERP27 ESF1 ESM1 ETV4 EXOSC5 EXOSC8 FABP6 FAIM FAM216A FAM217B FAM220A FANCF FANCI FBL FBXL4 FBXO21 FBXO5 FGF18 FGGY FIGNL1 FJX1 FMNL2 FOLR1 FOXK1 FOXQ1 FSD1L FTSJ1 FUNDC1 FUT1 FUT8 FXYD5 FZD3 FZD6 G2E3 GALNT6 GART GCA GDPD5 GEMIN5 GEMIN6 GEMIN8 GGH GLCE GLO1 GLS2 GNG4 GNPDA1 GPALPP1 GPN3 GPR143 GPR180 GPSM2 GRAMD1A GRHL1 GTF2F2 GTF2IRD1 GTF3A GTF3C3 GTPBP4 H2AC25 HAUS3 HAUS6 HDAC2 HEATR1 HECW2 HENMT1 HES6 HILPDA HMGA2 HMGB3 HOMER1 HOXB8 HS2ST1 HSPE1 IARS1 IER5L IFITM1 IFITM2 IFITM3 IL20RA IMMP2L IMPDH2 INHBA INTS13 INTS2 INTS8 IPO5 IPO7 IRAK1BP1 IRF2BP2 ITGB3BP JADE3 JAG2 KBTBD6 KCNH8 KDM1A KICS2 KIF18A KIF20A KIF2C KIF3A KIF4A KLF7 KLK10 KLK6 KNSTRN KRR1 KRT23 KRT80 LACTB2 LAPTM4B LDLRAD3 LEF1 LGR5 LGR6 LIPA LMBR1 LRATD2 LRP11 LRP4 LRP8 LRRC8E LTV1 LYAR LYRM4 LZTFL1 M6PR MACC1 MAD2L1 MAD2L2 MAGOHB MANEA MASTL MATCAP2 MATR3 MBTPS2 MCM2 MCM3 MCM6 MELTF MEST MET METTL5 METTL8 MIMS2 MIPEP MLEC MMP1 MMP12 MMP3 MMP7 MORC2 MORC4 MOSPD2 MPHOSPH9 MRE11 MRGBP MRPL17 MRPL45 MRPS17 MRPS23 MRTO4 MSH2 MSH6 MSI2 MSX1 MSX2 MTERF3 MTFR1 MTFR2 MTHFD1 MTR MYC MZT1 NAA15 NAA16 NAA20 NAA25 NANP NAP1L1 NARS2 NAT10 NCAPD2 NCAPD3 NCAPG2 NEBL NEDD4 NEIL3 NELFCD NEMP1 NEU1 NEU3 NFE2L3 NFS1 NFXL1 NIFK NIT2 NKD1 NKRF NLE1 NME1 NOB1 NOC3L NOD2 NOL11 NOL8 NOLC1 NOP2 NOP58 NT5C3B NT5DC2 NTAQ1 NUDCD1 NUDCD2 NUDT21 NUF2 NUFIP1 NUP107 NUP155 NUP160 NUP210 NUP35 NUP37 NUP42 NUP43 NXT2 OBI1 ORC3 ORC6 OSBPL3 OSGEPL1 OTUD6B P4HA1 PAAF1 PABPC1L PAFAH1B3 PAICS PAK1IP1 PALB2 PALD1 PAN3 PARPBP PARVB PATZ1 PAXIP1 PCID2 PCMTD2 PCNA PDCD2 PDCD2L PDRG1 PEX3 PFDN4 PFKM PHF14 PHF20 PIBF1 PITX1 PJA1 PLAGL2 PLAU PLCB4 PLEKHA8 PLEKHG4 PLEKHS1 PLTP PLXNA1 PM20D2 PMAIP1 PMEPA1 PMS1 PNPT1 PODXL POFUT1 POGLUT2 POLA1 POLB POLE2 POLR1B POLR1C POLR1D POLR1F POLR1G POLR2D POT1 PPAT PPBP PPIL1 PPM1H PPP1R3D PPT1 PRDX4 PRIM1 PRKDC PRMT3 PRMT6 PROCR PROSER1 PRPS1 PRPS2 PSAT1 PSMG1 PSMG4 PSTPIP2 PTPN4 PTRH2 PUS1 PUS7 PWP1 PXYLP1 QTGAL QTRT2 RAB11FIP3 RAB15 RACGAP1 RAD50 RAD51AP1 RAD54B RAE1 RAN RANBP1 RAP2A RASSF10 RBIS RBL1 RBM28 RCBTB1 RCN1 REEP6 REG3A RFC3 RFC4 RFXAP RHOQ RIPK2 RLIG1 RLN2 RMI2 RMND1 RNASEH2A RNF113A RNF183 RNF43 RPAP3 RPE RPF2 RPGRIP1L RPIA RPP40 RRP15 RRS1 RSL1D1 RSRC1 RUVBL1 RXYLT1 S100A2 S100A9 SAMD12 SCARB1 SCD SCML1 SDAD1 SEC16B SESN1 SETD6 SFTA2 SGO2 SH3BP4 SHMT2 SHPRH SHROOM4 SIM2 SINHCAF SKA3 SKP2 SLC11A2 SLC12A2 SLC25A15 SLC25A32 SLC25A36 SLC2A12 SLC35D3 SLC38A5 SLC39A10 SLC39A6 SLC5A6 SLC6A6 SLC7A5 SLC7A7 SLCO1B3 SLCO4A1 SMARCC1 SMG8 SMKR1 SMS SMYD2 SMYD3 SNRPD2 SNTB1 SORD SOX4 SOX9 SP5 SPATA13 SPATS2 SPC25 SPDL1 SPIN4 SPP1 SRD5A1 SRFBP1 SRPK1 SRPX2 SS18L1 SSB SSBP1 STC2 STIL STK3 SUPT20H SUPT3H SUV39H2 SVIP SYBU TACSTD2 TAF1A TAF1B TAF1D TAF4B TARBP1 TATDN1 TBC1D16 TBC1D24 TBC1D31 TBC1D4 TCEA1 TCFL5 TCN1 TDP1 TDRKH TESC TEX10 TEX30 TFAM TGDS TGFBI TGIF1 TGIF2 TGS1 THNSL1 THUMPD2 TIGD1 TIGD2 TIMM8A TIPIN TKT TMA16 TMEM123 TMEM154 TMEM17 TMEM209 TMEM216 TMEM243 TMEM267 TMEM41A TMEM9 TMEM97 TNFSF15 TNMD TOMM20 TOMM34 TOP1MT TOP2A TPD52L1 TPP2 TPX2 TRAF5 TRAP1 TRIB3 TRIM2 TRIM24 TRIM59 TRIP13 TRIT1 TRMT11 TRMT112 TRMT61B TRPM2 TSEN2 TTC27 TTC8 TTI1 TTK TUBD1 TUBGCP3 TULP3 TXLNG UBA2 UBE2C UBE2T UBE3D UBXN7 UGGT2 ULBP2 URB2 URI1 USPL1 UTP14A UTP18 UTP20 UTP23 UTP25 UTP3 UTP4 VEGFA VMA21 VSNL1 WDR12 WDR3 WDR35 WDR4 WDR43 WDR5B WDR75 WNT2 WT1 WWOX XKRX XPNPEP3 XPO4 XPO5 XPOT XRN2 YAP1 YEATS2 YEATS4 ZBED8 ZBTB26 ZBTB33 ZBTB44 ZBTB9 ZC3H8 ZC3HAV1L ZDHHC9 ZFAND1 ZFP36L1 ZFTA ZKSCAN8 ZNF107 ZNF12 ZNF121 ZNF138 ZNF146 ZNF185 ZNF239 ZNF250 ZNF253 ZNF267 ZNF277 ZNF280B ZNF280C ZNF3 ZNF318 ZNF443 ZNF503 ZNF567 ZNF573 ZNF623 ZNF627 ZNF670 ZNF697 ZNF7 ZNF770 ZNHIT6 ZNRF3 ZXDA
Column: Table_1.xlsx-Supplementary_Table_S3-Gene_Symbol
Caption: to design the real-time PCR primers, and primer sequences for amplification are shown in **Supplementary Table S1**  Click here for additional data file

Paper: PMC9309265
